Paper: PMC4482623 (part 22 of 41)
Source: Rummagene, which extracts columns of genes from supplementary tables. Genes are given as human symbols even where the study used another organism, and not in the table's order.

Column: pone.0130743.s007.xls-Top_5-Unnamed_14
Genes (805): ABCF1 ABL1 ACIN1 ACLY ACTB ACTG1 ACTN4 ADI1 AEBP2 AFG3L2 AIFM1 AIMP2 AKT1 AKT2 ALB ALDOA ALYREF ANKRD13D ANP32B ANXA2 ANXA5 AP2M1 AP4S1 APBB1 APBB2 APC APEX1 APEX2 APP APRT AR ARF4 ARF6 ARHGDIA ARID3A ARRB1 ARRB2 ASB6 ASXL2 ATAD3A ATF2 ATG7 ATM ATP5F1A ATP5F1C ATXN2L ATXN3 AURKA AURKB BAG3 BAG4 BARD1 BASP1 BCLAF1 BLOC1S2 BMI1 BRCA1 BTF3 BTK BTRC BUB3 BYSL C1QBP CALM1 CALR CAMK1 CAND1 CASK CASP2 CAV1 CBL CBX5 CCNB1 CCNE1 CCT2 CCT3 CCT5 CCT6A CCT7 CCT8 CDC20 CDC25A CDC34 CDC37 CDC42 CDC42EP4 CDC7 CDK1 CDK16 CDK2 CDK4 CDK5 CDK7 CDK9 CDKN1A CDKN2A CDKN2D CEBPB CENPI CEP250 CFDP1 CFL1 CFTR CHD3 CHEK1 CHEK2 CHMP3 CHTOP CHUK CIAO1 CIRBP CISD2 CLK3 CLP1 CLTC CLU CMAS COIL COP1 COPB1 COPS5 COPS6 COPS7B CREB1 CREBBP CRK CRKL CRMP1 CRYAB CSDE1 CSE1L CSK CSNK1A1 CSNK1E CSNK1G2 CSNK2A1 CSNK2A2 CSNK2B CTBP1 CTNNA1 CTNNB1 CTNND1 CUL1 CUL2 CUL3 CUL4A CUL4B CUL5 DAB2 DAZAP1 DCAF7 DCUN1D1 DDB1 DDX1 DDX10 DDX17 DDX18 DDX39B DDX3X DDX42 DDX5 DECR2 DFFB DHRS7B DHX15 DHX9 DIDO1 DLG4 DNAJA1 DNAJA2 DNAJA3 DNAJB1 DNAJB6 DNM2 DNMT1 DPYSL2 DSN1 DUS3L DYNC1H1 DYNC1LI2 DYNLL1 DYNLRB2 DYNLT1 DYRK1A E2F1 E2F6 EED EEF1A1 EEF1B2 EEF1D EEF1G EEF2 EGFR EIF1 EIF1AX EIF2AK2 EIF2S1 EIF2S2 EIF3E EIF3F EIF3G EIF4A3 EIF4B EIF4E EIF4E2 EIF4G1 EIF5A EIF6 ELAVL1 ELK1 EMD ENO1 EP300 EPAS1 EPB41L1 EPHA2 ERH ESR1 ETFB ETS1 ETV5 EWSR1 EXOSC1 EZH2 FASN FAU FBL FBXO6 FHL2 FIP1L1 FKBP1A FKBPL FLNA FMNL1 FN1 FOS FRMD8 FUS FXR2 FYN G3BP1 G3BP2 GABARAPL2 GAK GAPDH GFAP GIGYF2 GIT1 GNPTAB GOLGA4 GPANK1 GRB2 GSK3B GTF2E1 GTF2E2 GTF2I GTF3C1 H2AX H2AZ2 H3C1 H4C1 H4C16 HAUS6 HAUS8 HBS1L HDAC1 HDAC2 HDAC3 HDAC6 HECW2 HGS HIF1A HMGB2 HNRNPA0 HNRNPA1 HNRNPA2B1 HNRNPC HNRNPD HNRNPF HNRNPH1 HNRNPK HNRNPL HNRNPM HNRNPR HNRNPU HNRNPUL1 HP1BP3 HSF1 HSP90AA1 HSP90AB1 HSP90B1 HSPA1A HSPA1B HSPA2 HSPA4 HSPA5 HSPA8 HSPA9 HSPD1 HTT IARS1 IGBP1 IGF1R IK IKBKB IKBKG ILF2 ILF3 ILK IMMT ING2 ING3 INTS3 IPO9 IQCB1 IRF3 IRS1 ISG15 ITCH ITGA4 JAK2 JUN KARS1 KAT2A KAT5 KDM1A KHDRBS1 KIF1B KIF3A KIF4A KIFC1 KPNA1 KPNA2 KPNA4 KPNB1 KRAS LAP3 LDHA LIG3 LIMK1 LMAN1 LMNA LRIF1 LRRC42 LUC7L2 LYN MACROH2A1 MAD2L1 MAP1LC3A MAP2 MAP2K7 MAP3K11 MAPK1 MAPK13 MAPK14 MAPK7 MAPK8 MAPT MARCKSL1 MAT2B MBD1 MBD3 MCM2 MCM4 MCM5 MCM6 MCM7 MDC1 MDM2 MDM4 MECP2 MED28 MED9 MEF2D MEPCE MLX MMS19 MORF4L1 MPG MRPL10 MRPL24 MRPL49 MRPL58 MSH2 MTHFD1 MXI1 MYBBP1A MYC MYH10 MYH9 NAA25 NAE1 NAP1L1 NAP1L4 NAPA NAPG NARF NBPF3 NCOA3 NCOR1 NCSTN NDEL1 NEDD4 NEDD8 NFKB1 NFYA NGLY1 NOB1 NOL7 NONO NOP2 NOS3 NOTCH1 NPLOC4 NPM1 NR1D1 NR3C1 NRF1 NRIP1 NSD2 NSUN2 NUCLEOLIN NUDT16L1 NUP50 NUSAP1 OPA1 ORC4 ORC6 OSTF1 OXSR1 P4HB PABPC1 PABPC4 PAICS PAIP2 PAK1 PAK2 PAN2 PARD6B PARK7 PARP1 PARP3 PATL1 PCBP1 PCBP2 PCGF6 PCK1 PCMT1 PCNA PDCD6IP PDIA3 PELP1 PFN1 PGAM5 PHACTR4 PHGDH PI4K2A PIAS1 PIAS4 PIK3R2 PIKFYVE PIM1 PIN1 PKM PLCG1 PLEKHJ1 PLK1 PLSCR1 PML PNMA8A POLI POLR2A POLR2F POP7 POT1 POU2F1 PPAN PPARG PPHLN1 PPIA PPP1CA PPP1CB PPP1CC PPP1R12A PPP2CA PPP2R1A PPP2R5C PPP5C PPP6C PRDX1 PRDX2 PRDX5 PRKAA1 PRKACA PRKCA PRKCD PRKCI PRKDC PRKN PRMT1 PRMT5 PRPF3 PRR14 PRRC1 PSMA1 PSMA2 PSMA3 PSMA4 PSMA5 PSMA7 PSMB4 PSMC1 PSMC4 PSMC5 PSMD11 PSMD2 PSMD4 PSMD5 PTBP1 PTBP3 PTK2 PTMA PWP1 QKI RAB10 RAB14 RAB1A RAB1B RAB35 RAC1 RACK1 RAD21 RAD23A RAD23B RAD50 RAE1 RAF1 RAN RARA RB1 RBBP4 RBBP7 RBL2 RBM14 RBM17 RBM39 RBM4B RBX1 RCOR3 RELA RFWD3 RIOK2 RNF11 RNF115 RNF2 RNPS1 RPA1 RPA2 RPAP3 RPL10 RPL11 RPL12 RPL14 RPL19 RPL23 RPL23A RPL24 RPL3 RPL30 RPL31 RPL36 RPL37A RPL4 RPL5 RPL6 RPL8 RPLP1 RPS10 RPS11 RPS12 RPS13 RPS14 RPS16 RPS18 RPS19 RPS2 RPS20 RPS21 RPS23 RPS25 RPS26 RPS27A RPS3 RPS3A RPS4X RPS5 RPS6 RPS6KA5 RPS6KA6 RPS6KB1 RPS7 RPS8 RPS9 RPSA RSU1 RTL8A RUVBL1 RUVBL2 RWDD2B S100A8 SAFB SAMHD1 SART1 SCAMP3 SCO2 SDF4 SDHA SEC24C SENP1 SERBP1 SET SF3A2 SF3A3 SF3B1 SF3B2 SFPQ SH3BP5 SH3KBP1 SHC1 SHMT2 SIAH1 SIN3A SIRT1 SIRT5 SIVA1 SKP1 SKP2 SLC25A3 SLC25A5 SLC25A6 SLC68A1 SLX4 SMAD1 SMAD2 SMAD3 SMAD4 SMARCA4 SMARCB1 SMARCC1 SMARCC2 SMURF1 SMYD3 SNCA SND1 SNRNP200 SNRNP70 SNRPD2 SNRPD3 SNW1 SNX1 SP1 SPC24 SPTAN1 SPTBN1 SQSTM1 SRC SRPK1 SRPK2 SRR SRRM1 SRRM2 SRSF1 SRSF3 SRSF5 SRSF6 SRSF9 SSB STAT3 STAU1 STIP1 STK24 STK25 STK26 STK3 STK4 STOML2 STUB1 SUB1 SUMO1 SUMO2 SUZ12 SYF2 SYK SYNCRIP TAB2 TAF1B TAF6 TARDBP TBC1D20 TBC1D7 TBCD TBK1 TCP1 TERF1 TERF2 TERF2IP TFG TGFBR1 TGM2 THRA TK1 TMX3 TNFRSF1A TOB1 TOLLIP TOP1 TP53 TP53BP2 TPI1 TPM1 TPR TPRA1 TRAF2 TRAF6 TRAM1 TRAP1 TRAPPC3 TRIM28 TRIM32 TRIM37 TRIM39 TRMT2A TRUB1 TUBA1A TUBA1B TUBB TUBB3 TUBB4B TUBG1 U2AF1 U2AF2 UBB UBC UBD UBE2D1 UBE2D3 UBE2E2 UBE2I UBE2K UBE2L3 UBE2M UBE2N UBE3A UBE3C UBE4B UBL4A UBQLN1 UBXN6 UBXN7 UCHL5 UIMC1 UNG UPF1 URI1 USF1 USP11 USP28 USP39 USP7 UTP4 VAPA VCAM1 VCP VDAC2 VHL VIM VPS35 WAC WDR5 WWP1 XPO1 XPO5 XRCC5 XRCC6 YBX1 YTHDF1 YTHDF2 YWHAB YWHAE YWHAG YWHAH YWHAQ YWHAZ YY1 ZC3HAV1 ZCCHC7 ZEB2 ZFR ZFYVE16 ZMYM3 ZNF483 ZNF638 ZNF740 ZSCAN18 ZWINT

Column: pone.0130743.s007.xls-Top_5-Unnamed_15
Genes (802): ABCF1 ABL1 ACD ACIN1 ACTB ACTL6A ACTR2 ACTR3 ADRB2 ADRM1 AGO2 AHCYL1 AIMP1 AKT1 ALB ALYREF AMFR ANAPC1 ANAPC2 ANAPC4 ANAPC5 ANAPC7 AP2M1 APC APP AR ARID1A ARPC2 ARRB1 ARRB2 ASH2L ATF2 ATF3 ATM ATP5F1A ATP5F1B ATR ATXN1 AURKB BAG3 BAG6 BARD1 BCAR1 BCL2 BCL6 BIRC2 BIRC3 BLM BMI1 BMPR1B BRCA1 BTRC BUB1B C1QBP CALM1 CALU CAMK1 CAND1 CASP8 CAV1 CBL CBX3 CBX4 CBX5 CCNA2 CCNB1 CCND1 CCNE1 CCT2 CCT3 CCT4 CCT5 CCT6A CCT7 CCT8 CD81 CDC16 CDC20 CDC23 CDC27 CDC37 CDC42 CDC5L CDH1 CDK1 CDK19 CDK2 CDK4 CDK5 CDK7 CDK8 CDK9 CDKN1A CDKN2A CEBPA CEBPB CFTR CHD3 CHD4 CHUK CLTC COMMD1 COP1 COPS2 COPS3 COPS4 COPS5 COPS6 COPS7A COPS7B COPS8 CREB1 CREBBP CRK CSK CSNK1A1 CSNK1E CSNK2A1 CSNK2A2 CSNK2B CTBP1 CTNNB1 CTTNBP2 CUL1 CUL2 CUL3 CUL4A CUL4B CUL5 DARS1 DAXX DCAF1 DCUN1D1 DDA1 DDB1 DDX1 DDX17 DDX21 DDX3X DDX5 DHX15 DHX9 DLG4 DNAJA1 DNMT1 DYNC1H1 DYNLL1 E2F1 ECSIT EED EEF1A1 EEF1E1 EEF1G EEF2 EEF2K EFTUD2 EGFR EIF2AK2 EIF2B2 EIF2B3 EIF3A EIF3B EIF3C EIF3CL EIF3D EIF3E EIF3F EIF3H EIF3I EIF3K EIF3L EIF4A1 EIF4A3 EIF6 ELAVL1 ELOB ELOC EMD EP300 EPAS1 EPRS1 EPS15 ERBB2 ERBB3 ESR1 ESR2 EWSR1 EXOSC10 EZH2 EZR FADD FAF1 FANCA FANCM FAU FBL FBXO25 FBXO6 FBXW7 FKBP8 FLNA FN1 FOS FTSJ3 FUS FYN FZR1 G3BP1 GABARAPL1 GAPDH GNL3 GPS1 GRB2 GRK2 GRK5 GSK3B H2AC20 H2AX H2BC21 H3-4 H3C1 H4C1 HCFC1 HDAC1 HDAC2 HDAC3 HDAC4 HDAC5 HDAC6 HDAC7 HDGF HECW2 HGS HIF1A HNRNPA0 HNRNPA1 HNRNPA2B1 HNRNPA3 HNRNPC HNRNPD HNRNPDL HNRNPF HNRNPH1 HNRNPH2 HNRNPH3 HNRNPK HNRNPL HNRNPM HNRNPR HNRNPU HNRNPUL1 HSF1 HSP90AA1 HSP90AB1 HSPA1A HSPA1L HSPA4 HSPA5 HSPA8 HSPA9 HSPD1 HTT IARS1 ICAM1 IGBP1 IGF2BP3 IGSF8 IKBKB IKBKG IL7R ILF2 ILF3 ILK INPPL1 INTS1 INTS3 INTS5 INTS6 IQCB1 IQGAP1 IRAK1 ISG15 ITCH ITGA4 ITSN1 JAK1 JAK2 JUN JUP KARS1 KAT2A KAT2B KAT5 KDM1A KHDRBS1 KMT2A KPNA2 KPNB1 KRT1 LARP1 LATS1 LATS2 LMNA LRIF1 LRRK2 LYN MAGOH MAP1LC3A MAP3K7 MAPK1 MAPK14 MAPK3 MAPK6 MAPK8 MBD3 MCM2 MCM3 MCM4 MCM6 MCM7 MDC1 MDM2 MED1 MED10 MED11 MED12 MED13 MED14 MED15 MED16 MED17 MED18 MED19 MED21 MED22 MED23 MED24 MED25 MED26 MED27 MED28 MED29 MED30 MED4 MED6 MED8 MED9 MEPCE MLH1 MMS19 MOB4 MORF4L1 MORF4L2 MRE11 MRPL12 MRPL23 MRPL58 MRPS9 MSH2 MSH6 MSN MTA1 MTA2 MTOR MYBBP1A MYC MYH9 NAP1L1 NBN NBR1 NCOA1 NCOA3 NCOA6 NCOR1 NCOR2 NCSTN NEDD4 NEDD4L NEDD8 NFKB1 NFKBIA NHERF1 NIFK NOLC1 NONO NOP2 NOP56 NOP58 NOS2 NOTCH1 NPLOC4 NPM1 NR3C1 NRF1 NSD2 NSUN2 NUB1 NUCLEOLIN NXF1 ORC2 OXSR1 P4HB PAAF1 PABPC1 PAK1 PAN2 PARP1 PAXIP1 PCBP1 PCBP2 PCNA PDCD10 PDIA3 PDIA4 PHKG2 PIAS1 PIAS4 PIK3R1 PIK3R2 PIN1 PKM PLCG1 PLK1 PLSCR1 PML POLR2A POLR2B POLR2C POLR2E POLR2H POT1 PPARG PPP1CA PPP1CC PPP2CA PPP2CB PPP2R1A PRDX1 PRKAA1 PRKACA PRKACB PRKCD PRKDC PRKN PRMT1 PRMT5 PRPF19 PRPF3 PRPF4 PRPF40A PRPF6 PRPF8 PSMA1 PSMA2 PSMA3 PSMA4 PSMA5 PSMA6 PSMA7 PSMA8 PSMB1 PSMB2 PSMB3 PSMB4 PSMB5 PSMB6 PSMB7 PSMB8 PSMC1 PSMC2 PSMC3 PSMC4 PSMC5 PSMC6 PSMD1 PSMD10 PSMD11 PSMD12 PSMD13 PSMD14 PSMD2 PSMD3 PSMD4 PSMD6 PSMD7 PSMD8 PSME1 PSME2 PTBP1 PTK2 PTMA PTPN11 PUF60 PYM1 RAC1 RACK1 RAD21 RAD23A RAD23B RAD51 RAF1 RAN RANBP2 RARA RB1 RBBP4 RBBP5 RBBP7 RBL1 RBL2 RBM14 RBM39 RBM4 RBM8A RBMX RBX1 RELA RFC4 RHOA RING1 RIOK2 RIPK1 RNF2 RNPS1 RPA1 RPA2 RPL10 RPL10A RPL10L RPL11 RPL12 RPL13 RPL14 RPL15 RPL17 RPL18 RPL18A RPL19 RPL21 RPL22 RPL23 RPL23A RPL24 RPL26 RPL27 RPL27A RPL28 RPL29 RPL3 RPL30 RPL31 RPL32 RPL35 RPL36 RPL37A RPL38 RPL4 RPL5 RPL6 RPL7 RPL7A RPL8 RPL9 RPLP0 RPLP1 RPLP2 RPS10 RPS11 RPS12 RPS13 RPS14 RPS15 RPS15A RPS16 RPS17 RPS18 RPS19 RPS2 RPS20 RPS21 RPS23 RPS24 RPS25 RPS26 RPS27 RPS27A RPS27L RPS28 RPS29 RPS3 RPS3A RPS4X RPS5 RPS6 RPS6KA1 RPS7 RPS8 RPS9 RPSA RRS1 RSL1D1 RUNX1 RUVBL1 RUVBL2 RXRA RYBP S100A9 SAP18 SART1 SERBP1 SET SETDB1 SF1 SF3A1 SF3A2 SF3B1 SF3B2 SF3B3 SF3B4 SF3B6 SFN SFPQ SH3GL1 SH3KBP1 SHC1 SIKE1 SIN3A SIRT1 SIRT2 SIRT7 SKIL SKP1 SKP2 SLC25A3 SLC25A5 SMAD1 SMAD2 SMAD3 SMAD4 SMAD7 SMARCA2 SMARCA4 SMARCA5 SMARCAD1 SMARCB1 SMARCC1 SMARCC2 SMARCD1 SMARCE1 SMC1A SMC3 SMN1 SMURF1 SMURF2 SNCA SND1 SNRNP200 SNRNP70 SNRPA SNRPA1 SNRPB SNRPD1 SNRPD2 SNRPD3 SNRPE SNU13 SNW1 SON SOX2 SP1 SPTAN1 SQSTM1 SRC SRPK1 SRPK2 SRRM1 SRRM2 SRSF1 SRSF2 SRSF3 SRSF5 SRSF7 SRSF9 SSBP1 SSRP1 STAT1 STAT3 STAU1 STK24 STK25 STK26 STK3 STK4 STRIP1 STRN STRN3 STUB1 SUMO1 SUMO2 SUMO3 SUPT16H SUV39H1 SUZ12 SYK SYNCRIP TAB2 TADA2A TAF1 TAF10 TAF6 TAF9 TARDBP TAT TBK1 TBP TCERG1 TCF3 TCP1 TERF1 TERF2 TERF2IP TFAP4 TGFBR1 THRAP3 TINF2 TK1 TNFRSF1A TOP1 TP53 TP53BP1 TP53RK TP63 TRA2A TRA2B TRAF1 TRAF2 TRAF3 TRAF6 TRIM28 TRIM63 TRRAP TSG101 TSR1 TUBA1A TUBA1C TUBA4A TUBB TUBB4B TUBG1 TUFM TXNL1 U2AF1 U2AF2 UBASH3B UBC UBD UBE2C UBE2D1 UBE2D2 UBE2D3 UBE2I UBE2N UBE3A UBL4A UBQLN1 UBQLN4 UBXN1 UBXN7 UCHL5 UPF1 USP11 USP14 USP15 USP39 USP7 USP9X VAV1 VCAM1 VCL VCP VDR VHL VIM WDR5 XIAP XPO1 XRCC5 XRCC6 YAP1 YBX1 YBX3 YWHAB YWHAE YWHAG YWHAH YWHAQ YWHAZ YY1 ZAP70 ZBTB16 ZC3H13 ZNRD2

Column: pone.0130743.s007.xls-Top_5-Unnamed_16
Genes (804): ABCE1 ACO2 ACP1 ACTR2 ADRM1 ADSL AIMP1 ALAD ALDH18A1 ALG1 ALG12 ALG2 ANAPC10 AP1G1 APRT AQR ARCN1 ARPC1A ARPC2 ARPC3 ASL ASNS ASS1 ATG3 ATG5 ATG7 ATIC ATP13A1 ATP5F1A ATP5F1B ATP5F1C ATP5F1D ATP5PO ATP6V0A1 ATP6V0D1 ATP6V1A ATP6V1B2 ATP6V1C1 ATP6V1D ATP6V1E1 ATP6V1F ATP6V1H ATPAF1 BCAS2 BCAT1 BCCIP BCS1L BECN1 BOP1 BRF1 BRIX1 BTAF1 BUD23 BUD31 BYSL CAND1 CAPZB CARS1 CAT CBS CCDC12 CCDC124 CCNH CCT2 CCT3 CCT4 CCT5 CCT6A CCT7 CCT8 CDC16 CDC23 CDC40 CDC45 CDC50A CDC5L CDIPT CEBPZ CHMP5 CHMP6 CHTF18 CIAO3 CLPX CLTC CNOT1 CNOT3 CNOT9 COG3 COG4 COG6 COG8 COPA COPB1 COPE COPS2 COPS5 COPZ1 COQ2 COX11 COX15 CPOX CPSF1 CPSF2 CPSF3 CRCP CRNKL1 CS CSE1L CSTF3 CTH CTNNBL1 CTR9 CTU1 CWC15 CWC22 CYC1 D2HGDH DAD1 DARS1 DARS2 DBR1 DCAF13 DCAKD DCPS DCTN5 DDO DDOST DDX10 DDX18 DDX23 DDX46 DDX56 DDX6 DENR DHDDS DHODH DHPS DHX15 DHX38 DHX8 DIMT1 DKC1 DLD DNAJC21 DNAJC9 DNPEP DOHH DPAGT1 DPH1 DPH2 DPM1 DRG1 DRG2 DTD1 DTYMK DUS3L DYNC1H1 EARS2 EBNA1BP2 ECD EDF1 EEF1G EEF2 EFTUD2 EIF2A EIF2B1 EIF2B2 EIF2B3 EIF2B4 EIF2B5 EIF2D EIF2S1 EIF2S2 EIF2S3 EIF3A EIF3B EIF3C EIF3D EIF3E EIF3G EIF3H EIF3I EIF3K EIF3L EIF3M EIF4A3 EIF5 EIF5B EIF6 ELAC2 ELP1 ELP2 ELP3 ELP4 EMG1 ERCC1 ERCC2 ERCC3 ERCC4 ERCC5 ESF1 ETF1 ETFA ETFB ETFDH EXOC3 EXOC5 EXOSC1 EXOSC2 EXOSC3 EXOSC5 FARS2 FARSA FARSB FDPS FECH FEN1 FH FTSJ3 G6PD GANAB GAR1 GBE1 GBF1 GCLC GDA GET3 GET4 GFER GFM1 GINS1 GINS2 GINS3 GINS4 GLDC GLRX3 GLUL GMPPB GMPS GNL2 GNPNAT1 GOSR1 GPAA1 GPD2 GPI GPN1 GPN3 GRPEL1 GRWD1 GSS GTF2A2 GTF2B GTF2E1 GTF2E2 GTF2F2 GTF2H1 GTF2H2 GTF2H3 GTF2H4 GTF3C3 GTPBP3 GTPBP4 GUF1 GUK1 HARS1 HDHD5 HEATR1 HIBCH HMBS HMGCS1 HSPA5 HSPA9 HSPD1 HSPE1 IARS1 IARS2 IBA57 IDH3A IDI1 IGBP1 IMP3 IMP4 IPO5 IPO7 IPO9 ISCU ISY1 ISYNA1 ITPA KARS1 KIN KPNB1 KRI1 KRR1 LARS1 LCMT1 LEO1 LIG1 LSM1 LSM2 LSM3 LSM4 LSM5 LSM6 LSM7 MAEA MAK16 MAT2A MCCC2 MCM2 MCM3 MCM4 MCM5 MCM6 MCM7 MCTS1 MDH2 MEMO1 METAP2 METTL1 METTL18 MIPEP MLH1 MMS19 MNAT1 MOCS3 MOGS MPHOSPH10 MPI MRE11 MRI1 MRPL11 MRPL12 MRPL13 MRPL15 MRPL17 MRPL2 MRPL3 MRPL4 MRPS14 MRPS16 MRTO4 MSH2 MSH6 MSRA MTG1 MTHFD1 MTO1 MTOR MTREX MVD NAA10 NAA20 NADK NADSYN1 NAE1 NARS1 NAT10 NCAPD2 NCAPG NCAPH NDC80 NDUFA12 NDUFA9 NDUFS1 NDUFS2 NDUFS3 NDUFS7 NDUFS8 NDUFV1 NDUFV2 NEMF NHP2 NIP7 NLE1 NMD3 NOB1 NOC2L NOC3L NOL10 NOL6 NOM1 NOP10 NOP14 NOP2 NOP56 NOP58 NPLOC4 NSA2 NSF NSUN2 NTHL1 NUP93 OAT ODC1 OGG1 OLA1 ORC2 ORC5 OSGEP PA2G4 PAN2 PC PCID2 PCNA PCYT2 PDCD5 PDHA1 PDHB PDXK PELO PEPD PES1 PEX10 PEX12 PEX13 PEX14 PEX16 PEX5 PFAS PFDN2 PFDN4 PFDN5 PFDN6 PGD PGK1 PGM1 PGM3 PGS1 PHB1 PHB2 PHF5A PIGA PIGK PIGS PIGT PIGU PIK3C3 PIK3R4 PISD PITRM1 PLAA PLPBP PLRG1 PMM2 PMPCB PMS2 PNO1 POLA1 POLA2 POLD1 POLD2 POLE POLE2 POLR1A POLR1B POLR1C POLR1D POLR2A POLR2B POLR2C POLR2D POLR2E POLR2F POLR2G POLR2H POLR2I POLR2J POLR2K POLR2L POLR3A POLR3B POLR3C POLR3F POLR3H POMP PPA1 PPAN PPAT PPCS PPIL4 PPME1 PPOX PPP5C PPTC7 PPWD1 PRIM1 PRIM2 PRKCSH PRMT5 PRPF18 PRPF19 PRPF3 PRPF31 PRPF38A PRPF4 PRPF6 PRPF8 PSAT1 PSMA1 PSMA2 PSMA3 PSMA4 PSMA5 PSMA6 PSMA7 PSMB1 PSMB2 PSMB3 PSMB4 PSMB6 PSMB7 PSMC1 PSMC2 PSMC3 PSMC4 PSMC5 PSMC6 PSMD1 PSMD11 PSMD12 PSMD13 PSMD14 PSMD2 PSMD3 PSMD4 PSMD6 PSMD7 PSMD8 PSMD9 PSME4 PTGES3 PTPA PTRH2 PUM3 PUS1 PWP1 PWP2 QTRT1 RACK1 RAD1 RAD23B RAD50 RAE1 RAN RANBP1 RBM19 RBM22 RER1 REV1 RFC1 RFC2 RFC3 RFC4 RFC5 RIDA RIOK2 RNASEH2A RNF113A RNMT RPA1 RPA2 RPF2 RPIA RPL10 RPL10A RPL11 RPL12 RPL13 RPL13A RPL14 RPL15 RPL17 RPL18 RPL18A RPL19 RPL21 RPL22 RPL23 RPL23A RPL24 RPL26 RPL27 RPL27A RPL28 RPL3 RPL30 RPL31 RPL32 RPL34 RPL35 RPL35A RPL36 RPL37 RPL37A RPL38 RPL4 RPL5 RPL6 RPL7A RPL8 RPL9 RPLP0 RPLP1 RPLP2 RPN1 RPS10 RPS11 RPS12 RPS13 RPS14 RPS15 RPS15A RPS16 RPS17 RPS18 RPS19 RPS2 RPS20 RPS21 RPS23 RPS24 RPS25 RPS26 RPS27 RPS27A RPS28 RPS29 RPS3 RPS3A RPS4X RPS5 RPS6 RPS7 RPS8 RPS9 RPSA RPTOR RPUSD2 RRM1 RRM2 RRP12 RRS1 RSL24D1 RTF1 RUVBL1 RUVBL2 SACM1L SAMM50 SART1 SBDS SCFD1 SDAD1 SDHA SDHB SEC23A SEC31A SEC61G SEC63 SF3A1 SF3A3 SF3B1 SF3B2 SF3B3 SF3B4 SF3B5 SGPL1 SKIC2 SKP1 SLC25A3 SLU7 SLX1B SMARCA5 SMC1A SMC2 SMC3 SMC4 SMC5 SMC6 SND1 SNF8 SNRNP200 SNRNP27 SNRPD1 SNRPD2 SNRPD3 SNRPE SNRPF SNRPG SNU13 SNW1 SOD2 SPTLC2 SRP54 SRP68 SRP72 SRPRA SSRP1 SSU72 STIP1 STOML2 STX5 SUCLG1 SUPT16H SUPT4H1 SUPT5H SUPT6H SUPV3L1 SURF1 SYF2 TALDO1 TBCB TBCD TBP TCP1 THG1L THOC2 THUMPD1 TIMM10 TIMM44 TIPRL TKFC TMEM165 TNPO1 TOMM40 TOP1 TP53RK TPI1 TPRKB TPT1 TRAPPC3 TRAPPC5 TRIT1 TRMT1 TRMT11 TRMT112 TRMT6 TRMT61A TSR1 TSR2 TTC27 TTC4 TUFM TXNL1 TXNL4A TYMS UBA1 UBA2 UBA3 UBA52 UCHL5 UFD1 UGDH UGGT1 UGP2 UNG UPF1 UPF2 UQCRB UQCRFS1 URM1 UROD USP14 USP39 UTP15 UTP20 UTP25 VAC14 VARS1 VBP1 VCP VPS11 VPS16 VPS18 VPS25 VPS28 VPS29 VPS35 VPS36 VPS41 VPS45 VPS52 VPS53 VPS54 WARS1 WDR3 WDR36 WDR46 WDR48 XAB2 XPO1 XPOT XRCC6 XYLB YARS1 YARS2 YEATS4 YKT6 YOD1 ZC3H15 ZMAT2 ZMPSTE24 ZNF593 ZNF622

Column: pone.0130743.s007.xls-Top_10-The_true_essential_proteins_in_the_top_10_of_proteins_ranked_by_LSED-XC_methods_and_XC_methods_in_Homo_sapiens
Genes (1617): AATF ABCF1 ACD ACIN1 ACLY ACTB ACTL6A ACTN1 ACTN4 ACTR5 ADAR ADNP ADRB2 ADRM1 AFF1 AGO2 AHNAK AHR AICDA AIFM1 AIMP2 AIRE AKAP8 AKAP8L AKT1 AKT2 ALYREF ANAPC1 ANAPC10 ANAPC11 ANAPC16 ANAPC2 ANAPC4 ANAPC5 ANAPC7 ANKRD28 ANP32A ANP32B ANXA1 ANXA7 APBB1 APC APEH APEX1 APPL1 AQR AR ARID1A ARID1B ARID4A ARIH2 ARNT ARRB1 ARRB2 ASF1A ASF1B ASH2L ATF2 ATF3 ATF4 ATF7IP ATM ATN1 ATP4A ATP6V1B1 ATR ATRIP ATRX ATXN1 ATXN1L ATXN2 ATXN2L ATXN3 ATXN7 AURKA AURKB AXIN1 BABAM2 BACH1 BAG1 BAG3 BANF1 BAP1 BARD1 BAX BAZ1A BAZ1B BCAS2 BCCIP BCL10 BCL2 BCL2L1 BCL3 BCL6 BCLAF1 BCOR BECN1 BHLHE40 BIRC2 BIRC3 BIRC5 BLM BMAL1 BMI1 BOP1 BPTF BRCA1 BRCA2 BRCC3 BRD4 BRD7 BRIX1 BRMS1 BTRC BUB1 BUB1B BUB3 BYSL C1QBP CACNA1A CAD CALCOCO2 CALM1 CALR CAMK1 CAMK2A CAND1 CAPN2 CARM1 CASK CASP2 CASP3 CASP7 CASP8 CASP9 CAV1 CAVIN1 CBL CBLC CBX1 CBX2 CBX3 CBX4 CBX5 CBX6 CBX7 CBX8 CCAR2 CCDC85B CCNA1 CCNA2 CCNB1 CCNC CCND1 CCND2 CCND3 CCNE1 CCNH CCNT1 CCT2 CCT4 CCT5 CD2AP CD2BP2 CD81 CDC16 CDC20 CDC23 CDC25A CDC25B CDC25C CDC26 CDC27 CDC34 CDC37 CDC5L CDC6 CDC7 CDC73 CDCA8 CDK1 CDK11A CDK12 CDK2 CDK20 CDK4 CDK6 CDK7 CDK8 CDK9 CDKN1A CDKN1B CDKN2A CDT1 CDYL CEBPB CEBPD CEBPE CEBPG CENPA CENPU CEP70 CFL1 CFTR CHAF1A CHAF1B CHCHD3 CHD1L CHD3 CHD4 CHD7 CHD8 CHEK1 CHEK2 CHFR CHRAC1 CHUK CIITA CIRBP CKS1B CLK2 CLK3 CLN3 CLNS1A CLSPN CLU CNBP CNOT1 CNOT3 COIL COMMD1 COP1 COPG1 COPS2 COPS3 COPS4 COPS5 COPS6 COPS7A COPS7B COPS8 CPNE1 CPSF1 CPSF2 CPSF3 CPSF6 CPSF7 CREB1 CREBBP CRYAB CSE1L CSNK1D CSNK1E CSNK2A1 CSNK2A2 CSNK2B CSTF2 CTBP1 CTBP2 CTCF CTDP1 CTNNB1 CTNNBL1 CTR9 CUL1 CUL2 CUL3 CUL4B CUL5 CUX1 CXXC1 DAP3 DAXX DAZAP1 DAZAP2 DCAF1 DCAF7 DDB1 DDB2 DDIT3 DDX1 DDX17 DDX18 DDX20 DDX21 DDX23 DDX24 DDX3X DDX42 DDX5 DDX56 DEK DGCR8 DHX15 DHX16 DHX38 DHX8 DHX9 DIDO1 DIS3 DKC1 DMAP1 DNAJA3 DNAJB1 DNAJB11 DNAJB6 DNAJC7 DNMT1 DNMT3A DNMT3B DOT1L DPF2 DPY30 DR1 DST DTL DVL2 DYNLL1 DYRK1A DYRK1B DYRK2 E2F1 E2F3 E2F4 E2F6 EBNA1BP2 ECPAS ECT2 EDC4 EED EEF1A1 EEF1A2 EEF1D EEF1G EEF2 EEF2K EFTUD2 EGFR EGLN3 EGR1 EHMT1 EHMT2 EIF2AK2 EIF2S1 EIF3E EIF3G EIF3L EIF4A3 EIF5A EIF6 ELAVL1 ELK1 ELL ELOB ELOC ELP1 EMD ENO1 EP300 EP400 EPAS1 EPRS1 ERBB4 ERCC2 ERCC3 ERCC6 ERCC8 ERG ESR1 ESR2 ESRRA ESRRG ETS1 ETS2 ETV6 EWSR1 EXOSC10 EXOSC2 EXOSC4 EXOSC5 EXOSC6 EXOSC8 EZH2 FAF1 FANCA FANCC FANCD2 FANCG FANCI FANCL FANCM FAS FAU FBL FBXO25 FBXO5 FBXW11 FBXW7 FEM1B FEN1 FHL1 FHL2 FHL3 FIP1L1 FKBP3 FKBP4 FKBP5 FLII FLNA FOS FOSL1 FOXM1 FOXO1 FOXO3 FOXP3 FTSJ3 FUBP1 FUBP3 FUS FZR1 G3BP1 GABPA GADD45A GADD45G GAPDH GATA1 GATA2 GATA3 GATA4 GATAD2A GATAD2B GEMIN4 GEMIN5 GFI1B GHR GIT2 GLI1 GLI3 GMNN GNB1 GNL3 GPS1 GPS2 GRB2 GRK2 GRK5 GSK3B GTF2A1 GTF2B GTF2E1 GTF2E2 GTF2F1 GTF2F2 GTF2H1 GTF2H4 GTF2I GTF3C1 GTF3C3 GTF3C4 GTF3C5 GTPBP4 GZMB H1-0 H1-1 H1-10 H1-2 H1-3 H1-4 H1-5 H2AC20 H2AC4 H2AX H2AZ1 H2BC21 H2BC3 H3-3A H3-4 H3C1 H3C14 H3C2 H3C6 H4C1 H4C14 H4C16 H4C6 HADHA HAT1 HAX1 HCFC1 HDAC1 HDAC11 HDAC2 HDAC3 HDAC4 HDAC5 HDAC6 HDAC7 HDAC8 HDAC9 HDGF HDLBP HECW2 HERC2 HES1 HEXIM1 HIC1 HIF1A HINFP HIPK2 HIPK3 HIRA HIRIP3 HIVEP1 HLTF HMGA1 HMGA2 HMGB1 HMGB2 HNF1A HNF4A HNRNPA0 HNRNPA1 HNRNPA2B1 HNRNPA3 HNRNPAB HNRNPC HNRNPD HNRNPDL HNRNPF HNRNPH1 HNRNPH2 HNRNPH3 HNRNPK HNRNPL HNRNPM HNRNPR HNRNPU HNRNPUL1 HNRNPUL2 HOXA1 HP1BP3 HRAS HSF1 HSP90AA1 HSP90AB1 HSPA1A HSPA1B HSPA2 HSPA4 HSPA5 HSPA8 HSPA9 HSPB1 HSPH1 HTATSF1 HTT HUS1 HUWE1 ID2 ID3 IGF2BP1 IGF2BP3 IK IKBKB IKBKE IKBKG IKZF1 ILF2 ILF3 ILK IMPDH2 ING1 ING2 ING3 ING4 ING5 INO80 INO80C INO80E INTS1 INTS10 INTS11 INTS3 INTS5 INTS6 IPO11 IPO4 IPO5 IPO7 IQGAP1 IRF1 IRF2 IRF3 IRF5 IRF7 IRF8 IRF9 ISG15 ITCH ITGA4 ITGB1 JAK1 JAK2 JMJD6 JUN JUNB JUND JUP KARS1 KAT2A KAT2B KAT5 KDM1A KDM5A KDM5B KDM6A KDR KEAP1 KHDRBS1 KHDRBS2 KHDRBS3 KHSRP KLF4 KLF5 KMT2A KMT5A KPNA1 KPNA2 KPNA3 KPNA4 KPNA6 KPNB1 KRT14 KRT18 KRT8 L3MBTL1 LARP7 LAS1L LATS2 LBR LDB1 LDOC1 LEF1 LEO1 LGALS1 LIG4 LMNA LMNB1 LMO2 LMO4 LPP LRPPRC LRRK2 LSM1 LSM2 LSM3 LSM4 LSM6 LSM7 LUC7L LUC7L2 LUC7L3 LYAR LYN MACROH2A1 MAD2L1 MAD2L2 MAF MAFF MAFG MAGEA11 MAGOH MALT1 MAP2 MAP2K7 MAP3K7 MAPK1 MAPK10 MAPK13 MAPK14 MAPK3 MAPK6 MAPK8 MAPK9 MAPKAPK2 MAPT MARCKS MARK2 MATR3 MAX MBD1 MBD2 MBD3 MBIP MCC MCL1 MCM10 MCM2 MCM3 MCM4 MCM5 MCM6 MCM7 MCRS1 MDC1 MDFI MDM2 MDM4 MECOM MECP2 MED1 MED10 MED11 MED12 MED13 MED14 MED15 MED16 MED17 MED18 MED19 MED20 MED21 MED22 MED23 MED24 MED25 MED26 MED27 MED28 MED29 MED30 MED31 MED4 MED6 MED7 MED8 MED9 MEF2A MEF2C MEF2D MEN1 MGA MGMT MIB1 MIS12 MITF MKI67 MLH1 MLLT1 MLLT3 MMS19 MNAT1 MORF4L2 MPG MRE11 MRPL58 MRTO4 MSH2 MSH3 MSH6 MTA1 MTA2 MTA3 MTOR MTREX MUC1 MYB MYBBP1A MYBL2 MYC MYCBP2 MYCN MYH9 MYO1C MYOD1 NAA38 NACA NAP1L1 NAP1L4 NASP NAT10 NBN NBR1 NCAPG NCBP1 NCOA1 NCOA2 NCOA3 NCOA6 NCOR1 NCOR2 NDC80 NDEL1 NDN NEDD4 NEDD4L NEDD8 NEK2 NEK6 NELFB NELFCD NF1 NF2 NFATC1 NFATC2 NFE2L2 NFIA NFKB1 NFKB2 NFKBIA NFRKB NFX1 NFYA NFYB NFYC NGFR NHERF1 NHERF2 NIFK NIPBL NKX3-1 NLK NME1 NME2 NMI NOLC1 NONO NOP2 NOP56 NOP58 NOS2 NOTCH1 NPEPPS NPLOC4 NPM1 NR0B2 NR1H2 NR1H3 NR1H4 NR1I2 NR2C1 NR2C2 NR2E3 NR3C1 NR3C2 NR4A1 NR5A1 NRF1 NRIP1 NSD2 NSFL1C NSUN2 NUB1 NUBP2 NUCLEOLIN NUDC NUDT21 NUMA1 NUP107 NUP133 NUP153 NUP188 NUP214 NUP62 NUP88 NUP93 NUP98 NXF1 OGT P3H1 PA2G4 PABPC1 PABPC4 PABPN1 PAF1 PAFAH1B2 PAPOLA PARK7 PARP1 PAWR PAX3 PAX6 PAXIP1 PBRM1 PBX1 PCBD1 PCBP1 PCBP2 PCGF1 PCGF2 PCGF3 PCGF6 PCK1 PCNA PDCD4 PDE4DIP PDPK1 PDS5A PELP1 PES1 PFDN5 PFN1 PGR PHB1 PHB2 PHC1 PHC2 PHF1 PHF5A PHF8 PHKG2 PIAS1 PIAS2 PIAS3 PIAS4 PIM1 PIN1 PINX1 PKM PKN1 PLK1 PLRG1 PLSCR1 PML PMS1 PMS2 PNKP PNN PNO1 POLA1 POLA2 POLD1 POLD3 POLR1A POLR1B POLR1C POLR1D POLR2A POLR2B POLR2C POLR2D POLR2E POLR2G POLR2H POLR2J POLR2L POLR3A POLR3D POMP POP1 POT1 POU2F1 POU5F1 PPARA PPARD PPARG PPARGC1A PPIA PPID PPIL1 PPM1G PPP1CA PPP1CB PPP1CC PPP1R12A PPP1R8 PPP2CA PPP2CB PPP2R1A PPP2R5D PPP3CA PPP4C PPP5C PPP6R1 PPP6R3 PQBP1 PRAME PRDX1 PRKAA1 PRKCA PRKCZ PRKD1 PRKDC PRKN PRMT1 PRMT5 PRMT6 PRNP PRP4K PRPF19 PRPF3 PRPF31 PRPF4 PRPF40A PRPF6 PRPF8 PSIP1 PSMA1 PSMA2 PSMA3 PSMA4 PSMA5 PSMA6 PSMA7 PSMA8 PSMB1 PSMB2 PSMB3 PSMB4 PSMB5 PSMB6 PSMB7 PSMB8 PSMC1 PSMC2 PSMC3 PSMC4 PSMC5 PSMC6 PSMD1 PSMD10 PSMD11 PSMD12 PSMD13 PSMD14 PSMD2 PSMD3 PSMD4 PSMD5 PSMD6 PSMD7 PSMD8 PSMD9 PSME3 PTBP1 PTBP2 PTEN PTGES3 PTGS2 PTPA PTPN11 PTPN14 PTTG1 PUF60 PURA PYM1 QKI RAC1 RACK1 RAD17 RAD18 RAD21 RAD23A RAD23B RAD50 RAD51 RAD52 RAD9A RAE1 RAF1 RAG1 RAI1 RALY RAN RANBP2 RANBP3 RANBP9 RANGAP1 RARA RARG RARS1 RASSF1 RB1 RB1CC1 RBBP4 RBBP5 RBBP6 RBBP7 RBBP8 RBL1 RBL2 RBM10 RBM14 RBM17 RBM25 RBM28 RBM39 RBM4 RBM8A RBMX RBPJ RBPMS RBX1 RCC1 RCHY1 RCOR1 RECQL5 REL RELA RELB REST RFC1 RFC2 RFC3 RFC4 RFC5 RHOXF2 RIF1 RING1 RLIM RNF10 RNF11 RNF111 RNF146 RNF168 RNF2 RNF20 RNF4 RNF40 RNF7 RNF8 RNPS1 RORA RPA1 RPA2 RPA3 RPAP1 RPAP2 RPL10 RPL10A RPL12 RPL13 RPL14 RPL15 RPL17 RPL18 RPL18A RPL19 RPL21 RPL22 RPL24 RPL27 RPL27A RPL29 RPL30 RPL31 RPL32 RPL37A RPL38 RPL6 RPL7 RPL7A RPL8 RPLP1 RPLP2 RPN2 RPS11 RPS12 RPS14 RPS15A RPS16 RPS17 RPS18 RPS20 RPS21 RPS23 RPS26 RPS27 RPS27L RPS28 RPS29 RPS4X RPS5 RPS6KA3 RPS6KA5 RPS6KA6 RPS7 RPS8 RRP12 RRP1B RRS1 RSL1D1 RTF1 RTN4 RUNX1 RUNX1T1 RUNX2 RUNX3 RUVBL1 RUVBL2 RXRA RXRB RXRG RYBP S100A9 SAE1 SAFB SAFB2 SAMHD1 SAP130 SAP18 SAP25 SAP30 SAP30BP SARNP SART1 SART3 SATB1 SEC13 SEC24C SENP3 SERBP1 SET SETD7 SETDB1 SF1 SF3A1 SF3A2 SF3A3 SF3B1 SF3B2 SF3B3 SF3B4 SFN SFPQ SGK1 SIAH1 SIAH2 SIN3A SIN3B SIRT1 SIRT2 SIRT7 SKI SKIC8 SKIL SKP1 SKP2 SLC25A10 SLU7 SMAD1 SMAD2 SMAD3 SMAD4 SMAD5 SMAD6 SMAD7 SMAD9 SMARCA1 SMARCA2 SMARCA4 SMARCA5 SMARCAD1 SMARCB1 SMARCC1 SMARCC2 SMARCD1 SMARCD2 SMARCD3 SMARCE1 SMC1A SMC2 SMC3 SMC4 SMG1 SMN1 SMNDC1 SMU1 SMURF1 SMURF2 SNAI1 SNCA SND1 SNIP1 SNRNP200 SNRNP40 SNRNP70 SNRPA SNRPA1 SNRPB SNRPB2 SNRPC SNRPD1 SNRPD2 SNRPD3 SNRPE SNRPF SNRPG SNTA1 SNU13 SNW1 SNX6 SOCS1 SOD1 SON SOX2 SP1 SP100 SP3 SPEN SPI1 SPOP SPTBN1 SQSTM1 SRA1 SRC SRCAP SREBF1 SREBF2 SREK1 SRF SRP68 SRPK1 SRPK2 SRRM1 SRRM2 SRRT SRSF1 SRSF10 SRSF11 SRSF2 SRSF3 SRSF4 SRSF5 SRSF6 SRSF7 SRSF9 SS18 SS18L1 SSB SSRP1 STAG2 STAM2 STAMBP STAT1 STAT3 STAT5A STAT5B STAT6 STIP1 STK38 STN1 STRAP STRIP1 STRN3 STUB1 SUB1 SUGP1 SUGT1 SUMO1 SUMO2 SUMO3 SUMO4 SUPT16H SUPT3H SUPT5H SUV39H1 SUV39H2 SUZ12 SVIL SYNCRIP SYNE1 TADA2A TADA3 TAF1 TAF10 TAF11 TAF12 TAF13 TAF15 TAF1B TAF2 TAF3 TAF4 TAF5 TAF5L TAF6 TAF7 TAF9 TAL1 TARDBP TAT TBL1X TBL1XR1 TBP TCEA1 TCEA2 TCERG1 TCF12 TCF3 TCF4 TCF7L2 TCOF1 TDG TELO2 TERF1 TERF2 TERF2IP TERT TFAP2A TFAP4 TFDP1 TFPT TGFB1I1 TGFBR1 THOC1 THOC2 THOC5 THOC6 THRA THRAP3 THRB TIAL1 TIMELESS TIMM50 TINF2 TJP2 TK1 TLE1 TLE5 TMPO TNFRSF1A TNIP1 TNIP2 TNK2 TNPO1 TNPO3 TOE1 TOLLIP TOP1 TOP2A TOP2B TOPBP1 TOPORS TOX4 TP53 TP53BP1 TP53BP2 TP53RK TP63 TP73 TPR TPX2 TRA2A TRA2B TRADD TRAF2 TRAF4 TRAF6 TRIB3 TRIM21 TRIM23 TRIM24 TRIM25 TRIM27 TRIM28 TRIM32 TRIM33 TRIM5 TRIM55 TRIM63 TRIM8 TRIP12 TRIP13 TRIP4 TRIP6 TRRAP TSC22D1 TSC22D4 TSG101 TSR1 TTN TUBB TWIST1 TXN TXNL1 TXNRD1 U2AF1 U2AF2 UBA2 UBA5 UBA52 UBASH3B UBB UBC UBD UBE2A UBE2B UBE2C UBE2D1 UBE2D2 UBE2D3 UBE2E1 UBE2E3 UBE2I UBE2L3 UBE2N UBE2S UBE2V2 UBE2W UBE3A UBE3C UBE4B UBL4A UBQLN1 UBQLN2 UBQLN4 UBR4 UBR5 UBTF UBXN1 UCHL1 UCHL3 UCHL5 UFD1 UFM1 UHRF1 UHRF2 UIMC1 UPF1 UPF2 UPF3B USF1 USP1 USP10 USP11 USP15 USP2 USP21 USP22 USP25 USP28 USP36 USP39 USP4 USP49 USP7 USP8 USP9X UTP14A UTRN VBP1 VCP VDR VHL WBP11 WBP4 WDHD1 WDR12 WDR18 WDR26 WDR33 WDR48 WDR5 WDR77 WDR82 WDR83 WEE1 WIZ WRN WRNIP1 WWOX WWP1 WWP2 XAB2 XBP1 XIAP XPA XPC XPO1 XPO5 XPO7 XPOT XRCC1 XRCC4 XRCC5 XRCC6 XRN2 YAF2 YAP1 YBX1 YBX3 YEATS2 YEATS4 YLPM1 YTHDC1 YWHAB YWHAG YWHAH YWHAQ YWHAZ YY1 ZBTB16 ZBTB3 ZBTB7A ZBTB7B ZC3H18 ZC3HAV1 ZCCHC8 ZEB2 ZFP36 ZFR ZHX1 ZMYM2 ZMYND11 ZMYND8 ZNF24 ZNF326 ZNF408 ZNF512B ZNF638 ZPR1 ZRANB2 ZSCAN1 ZWINT ZYX
